Gene lists read by software from the paper's tables and supplementary files (Rummagene). Names were converted to human gene symbols, whatever the organism studied; row order is not kept.

Genes (240): ACP1, ADGRA2, ADM5, AGBL2, AGRN, AKR7A3, ANGPTL6, ANKRD54, APC2, APTX, ARAP1, ARL9, ARPC1B, ARRDC2, ASAP3, ASIP, ATG16L2, BAIAP2L1, BCAT1, BLCAP, BOLA2B, BORCS8-MEF2B, BRCA1, C17orf107, C19orf25, C1QL3, C1QL4, CAMKMT, CARS1, CASZ1, CATSPER4, CATSPERQ, CCDC172, CCDC8, CCDC85C, CCR10, CDH12, CELF5, CELSR3, CERS1, CHAD, CHRNE, CIDEB, CNPY1, CNTNAP1, COX7A1, COXFA4L2, CRIP2, CRIPTO, CRTC1, CUX2, CYP26C1, DBNL, DCAF6, DCBLD1, DDO, DGKQ, DNAH10, DNASE1L2, DNHD1, DNM1, DRC2, DTX1, DZIP1, EFCAB13, EFCC1, EID3, EME2, EPS8L1, EVI5L, FAAP20, FAM171A2, FIGNL2, FMO5, FOXD4L1, FOXP4, GDF1, GEMIN7, GET4, GGN, GLMP, GLTPD2, GPC2, GRM2, HMG20B, HOXA1, HOXA3, HOXA4, HOXB3, HPDL, HS3ST3B1, HSPA12B, HSPB6, IAH1, IGF1R, IGF2BP1, KHDC1, KIF26B, KLB, KRTCAP3, LIME1, LINGO3, LRATD2, LRRC2, LRRC24, LRRK1, LTB4R, LTB4R2, LY6K, MACROD1, MAGI1, MAN2B1, MARK4, MARVELD2, MBOAT7, MEF2B, MIB2, MISP, MMP23B, MPL, MPPED2, MRPL34, MRPS34, MSX1, MVB12B, MYO1G, MZF1, NAV1, NBEA, NCOR2, NEURL1B, NLRP1, NME3, NME4, NMT1, NNAT, NOXO1, NPM2, NPPA, NPR2, NSUN7, OPA3, OTUB1, PALM, PARP11, PCDHGA1, PCDHGA10, PCDHGA11, PCDHGA12, PCDHGA2, PCDHGA3, PCDHGA4, PCDHGA5, PCDHGA6, PCDHGA7, PCDHGA8, PCDHGA9, PCDHGB1, PCDHGB2, PCDHGB3, PCDHGB4, PCDHGB5, PCDHGB6, PCDHGB7, PCDHGC3, PFKFB3, PGAM2, PLA2G6, PLXNB2, POFUT2, PPP1R37, PRDM10, PRKCZ, PRMT2, PRRT3, PSD4, PSTPIP2, PTGR3, RABL6, RAI1, RB1, RIMBP3, RIPOR2, RNF225, RNH1, RUBCNL, RUFY1, RUVBL1, RYR1, SAMD11, SCARF2, SCG5, SEC31B, SH3BP2, SH3YL1, SHTN1, SLC25A1, SLC2A4RG, SLC43A1, SLX1A, SPACA6, SPEG, SPRED3, SRC, STX2, SUCLA2, SUN1, TBL3, TCF7L2, TFAP2E, TGFBR3L, TMEM190, TMEM191C, TMEM79, TNFRSF6B, TNPO2, TNS3, TP53I13, TPGS1, TRADD, TRAPPC9, TRIM54, TSTD1, UNC93B1, UNG, VAMP5, VAV2, WDR1, WDR18, WFDC1, YJEFN3, ZBED3, ZBTB46, ZCCHC14, ZNF274, ZNF536, ZNF577, ZNF578, ZNF808, ZSCAN1
Column: copy_of_supplementary_table_124567_updated0305_ddad079.xlsx-SETD2-1740-sup4-gene_symbol
Caption: DMPs and identified 139 DMPs for SETD2-1740 and 60 DMPs for SETD2-LLS group (see **Supplementary Material, Tables S1**)  Click here for additional data file

Genes (20): ADGRA2, ASAP3, HMG20B, HOXA3, HOXA4, IGF2BP1, KHDC1, KRTCAP3, LRRC24, MPL, MYO1G, NAV1, NPR2, NRBP1, PRRT3, TMEM102, TP53I13, UNC93B1, ZBTB46, ZCCHC14
Column: copy_of_supplementary_table_124567_updated0305_ddad079.xlsx-SETD2-1740-sup4-Overlapp_with_LLS
Caption: DMPs and identified 139 DMPs for SETD2-1740 and 60 DMPs for SETD2-LLS group (see **Supplementary Material, Tables S1**)  Click here for additional data file

Genes (38): AGBL2, ARPC1B, BLCAP, BRCA1, CARS1, CASZ1, CDH12, CNTNAP1, CRTC1, DTX1, EPS8L1, IGF1R, LRRK1, LY6K, MEF2B, MPL, MPPED2, MYO1G, NAV1, NBEA, NCOR2, NLRP1, PCDHGA8, PCDHGB1, PLXNB2, PRKCZ, PRRT3, RB1, RIPOR2, RUFY1, RYR1, SPEG, SRC, STX2, TCF7L2, TNPO2, ZNF536, ZNF578
Column: copy_of_supplementary_table_124567_updated0305_ddad079.xlsx-SETD2-1740-sup4-NCG7_0
Caption: DMPs and identified 139 DMPs for SETD2-1740 and 60 DMPs for SETD2-LLS group (see **Supplementary Material, Tables S1**)  Click here for additional data file

Genes (28): ADGRA2, ANKRD54, ASAP3, ELMO3, EPN1, FKRP, HMG20B, HOXA3, HOXA4, HOXB7, IGF2BP1, KHDC1, KLHDC4, KRTCAP3, LRRC14, LRRC24, MPL, MYO1G, NAV1, NLRP3, NPR2, NRBP1, PRRT3, TMEM102, UNC93B1, ZBTB46, ZCCHC14, ZNF385A
Column: copy_of_supplementary_table_124567_updated0305_ddad079.xlsx-SETD2-LLS-sup5-gene_symbol
Caption: DMPs and identified 139 DMPs for SETD2-1740 and 60 DMPs for SETD2-LLS group (see **Supplementary Material, Tables S1**)  Click here for additional data file

Genes (19): ADGRA2, ASAP3, HMG20B, HOXA3, HOXA4, HSPA12B, IGF2BP1, KHDC1, KRTCAP3, LRRC14, LRRC24, MPL, MYO1G, NAV1, NPR2, PRRT3, UNC93B1, ZBTB46, ZCCHC14
Column: copy_of_supplementary_table_124567_updated0305_ddad079.xlsx-SETD2-LLS-sup5-Overlapp_with_SETD21740; copy_of_supplementary_table_124567_updated0305_ddad079.xlsx-SETD2_overlapped_DMPs-sup6-gene_symbol
Caption: DMPs and identified 139 DMPs for SETD2-1740 and 60 DMPs for SETD2-LLS group (see **Supplementary Material, Tables S1**)  Click here for additional data file

Genes (6): ELMO3, KLHDC4, MPL, MYO1G, NLRP3, PRRT3
Column: copy_of_supplementary_table_124567_updated0305_ddad079.xlsx-SETD2-LLS-sup5-NCG7_0
Caption: DMPs and identified 139 DMPs for SETD2-1740 and 60 DMPs for SETD2-LLS group (see **Supplementary Material, Tables S1**)  Click here for additional data file

Paper: PMC10630252
